Gene lists read by software from the paper's tables and supplementary files (Rummagene). Names were converted to human gene symbols, whatever the organism studied; row order is not kept.

Genes (28): GPRC5B, EPGN, THBD, TGFBI, P4HA2, PCDH10, NNMT, SPHK1, DSP, PCDH9, MME, TP53I3, A2M, CSRP2, ESM1, ADAM12, SVIL, COL4A1, AMIGO2, GALNT10, TSPAN2, TMEM87B, MOXD1, FSTL3, VDR, TLL2, IER3, LIMK2
Column: biomolecules-12-01693.nxml--Gene_Symbol
Caption: **Table 1**  Top 50 differentially expressed genes, ranked by false discovery rate (FDR). For each gene the current and previously used symbols, name, log2FC (binary logarithm of fold change), p-value and adjusted p-value in the form of false discovery rate (FDR) are shownIER3DSPTSPAN2ADAM12TP53I3P4HA2DCLK1 (DCAMKL1)GREM1 (CKTSF1B1)PCDH10ATP10A (ATP10C)SEMA7A (SEMAL)FSTL3SPHK1TGFBILTBP2 (LTBP3 C14orf141)CADM1 (TSLC1 IGSF4)PLPP4 (PPAPDC1)TLL2AMIGO2SERPINE2 (PI7)ALDH6A1 (MMSDH)ODAPH (C4orf26)NOG (SYNS1 SYM1)RCAN2 (DSCR1L1)RN7SL1 (RN7SL)MYOZ1 (MYOZ)ESM1MMEPMEPA1 (TMEPAI)COL4A1SPARC (ON)GALNT10ACTC1 (ACTC)TSPAN13 (TM4SF13)EPHB2 (DRT EPHT3)LIMK2A2MSVILCSRP2PCDH9CDH2 (NCAD)S1PR3 (EDG3)MT1L (MT1)NNMTTHBDMOXD1TMEM87BGPRC5BEPGNVDR

Paper: PMC9687758
